Paper: PMC12898783
Gene lists read by software from the paper's tables and supplementary files (Rummagene). Names were converted to human gene symbols, whatever the organism studied; row order is not kept.

Column: ijms-27-01525.nxml-Table_2-Symbol
Genes (38): IGF1R, EIF2A, EIF2AK4, RAF1, SHC1, CCND1, CDK11A, VEGFA, EIF2S3, MYC, EIF1, DDIT3, GSK3B, HSPA5, EIF2AK2, PTBP1, HNRNPA1, EIF2AK1, EIF5B, EIF2AK3, NOX4, INSR, PDPK1, PPP1R15A, MYCN, WARS1, ATF3, ATF5, NKX6-2, PABPC1, GRB2, TRIB3, EIF5, XIAP, EIF4E, SREBF1, BCL2, ATF4
